Paper: PMC12793093
Source: Rummagene, which extracts columns of genes from supplementary tables. Genes are given as human symbols even where the study used another organism, and not in the table's order.

Column: HEM3-10-e70282-s005.xlsx-Sheet1-Supplementary_Table_S8_Differential_gene_expression_in_VEN-HMA_refractory_vs_responsive_AML_patient_blasts; HEM3-10-e70282-s005.xlsx-Sheet1-Unnamed_1
Genes (207): ACE, ACSL1, ADAM19, AFDN, AGO4, AK1, ALDH1A1, ANGPT2, ANXA2R, ANXA3, APBA3, APLP2, APOBEC3G, APOBR, AQP1, AREG, ARHGAP31, ARL2, ARL2BP, ATP11A, ATP13A2, AUH, BCL2L1, BCL6B, BRSK1, C1orf54, C2orf15, CAPN11, CAVIN1, CCL4L2, CCT3, CD276, CD3D, CD9, CDH5, CEACAM1, CEBPA, CEP295NL, CFAP161, CISD2, CISH, CITED2, CLIP3, CNPY4, CNTNAP1, COL6A1, COL6A2, COMMD7, COQ7, CPD, CSF3, CSF3R, DAB2IP, DCUN1D2, DMWD, DPEP1, DRAM2, DYNLT2B, EEF1A2, EHD2, EI24, ELK3, EMILIN1, ENPP3, EOLA1, EPPK1, EPS8L1, ERG28, ERLIN1, ESAM, EVPL, EXOC3L2, F2RL3, FGD5, FGFRL1, FKBP10, FLT4, FMNL3, FUT1, FXYD6, GAB2, GIMAP6, GIMAP8, GIPC1, GLA, GLI2, GLUL, GNG11, GPER1, HDAC7, HLF, HMOX2, IL2RA, IL33R, ILDR2, ILK, INSR, JAKMIP2, JDP2, KIF3C, KIFC3, KLRG1, LDHD, LOXL1, LRRC32, LRRC37B, LRRC7, LSS, LTB, MAN2A2, MARCKS, MAS1, MAT2A, MCL1, MECOM, MFAP2, MPIG6B, MPZL2, MRC1, MVD, NATD1, NCALD, NCF4, NDUFA12, NDUFS2, NFIC, NFIL3, NHERF2, NKAIN2, NRBP2, NRIP1, NTRK1, NUFIP2, NUP214, OPLAH, OTOF, PCGF3, PCGF5, PDE9A, PEAR1, PEG3, PHF12, PHLDB1, PIK3R1, PLCB4, PLEKHG1, PLEKHG3, PNRC1, PODXL2, PPP1R14A, PRAME, PRDX1, PRDX4, PRSS2, PSMB5, PTP4A3, PTPRB, PTPRM, RAB27B, RAB29, RAB44, RASGRP4, RBFOX2, RDH11, RHOT1, RIOX2, RNF157, RNF207, RRAGD, RUSC1, SAXO5, SCAMP3, SCN2A, SEMA3A, SEMA3D, SLC16A13, SLC39A14, SLC52A3, SPATC1, SQLE, SREBF2, STARD8, SULT1A3, TAGLN2, TIMP2, TMBIM1, TMEM200A, TMEM273, TMEM63B, TNF, TNFSF11, TNNT1, TP53I3, TPST2, TSEN34, TSPAN2, TUBG2, UST, UVSSA, VSTM1, VSTM4, VWF, ZBTB18, ZCWPW1, ZFPM2, ZNF219, ZNF516

Column: HEM3-10-e70282-s007.xlsx-Sheet1-Supplementary_Table_S13_Differential_BH3_mimetic_sensitivity_scores_in_specific_genotypic_phenotypic_AML_subgroups_vs_other_AML
Genes (35): ASXL1, BCOR, CALR, CBL, CEBPA, CREBBP, CSF3R, CUX1, DNMT3A, EP300, ETV6, EZH2, GATA2, IDH1, IDH2, JAK2, KIT, KRAS, NF1, NPM1, NRAS, PHF6, PTPN11, RAD21, RUNX1, SETBP1, SF3B1, SMC1A, SMC3, SRSF2, STAG2, TET2, TP53, U2AF1, WT1
